Source: Rummagene, which extracts columns of genes from supplementary tables. Genes are given as human symbols even where the study used another organism, and not in the table's order.

Genes (213): LUM, CD109, HAPLN1, ANXA6, KRT1, COL3A1, AHNAK, ACTG2, TLN1, FBLN1, THBS1, C1QC, RPN2, EFEMP2, LMNA, HSPG2, ANXA2, RAP1B, NT5E, MATN2, ANXA8, COL12A1, COL16A1, P4HB, C3, RPS9, IQGAP1, CILP2, ACAN, PPIA, KRT18, CLEC11A, VIT, PKM, COL10A1, ENO1, FMOD, ACTB, HBB, EHD2, CLTC, MATN3, EPB41L1, MYO1D, DPYSL2, VCP, SCIN, C1QA, COL1A2, CHADL, RPS11, LDHB, PRDX4, F13A1, COL15A1, NID2, RAB10, PRELP, RPL21, MYO1C, SRPX2, GNB1, PGAM1, CKAP4, ENPP1, GALE, EPB41L2, PGK1, COL9A1, C1QTNF5, CCDC80, GNAI2, HSPA5, H3-3A, ARF4, COPA, MSN, P4HA1, RPS2, VIM, MFGE8, MELTF, FN1, STT3A, EMILIN1, FLNB, GNAS, PYGL, ARPC1B, EEF1A1, LOXL2, PDIA3, COL2A1, S100A4, UGP2, MFAP2, GDI2, LGALS3, COL5A2, ALB, THBS3, RPL24, PPIB, DDOST, ATP1A1, HTRA1, CLIC4, FBN1, RPL7A, DCN, COL1A1, ANGPTL2, KIF12, LDHA, LRP1, RAC1, TUBB4B, COL6A2, ARPC4, PARK7, MYH9, HSPB1, COL11A1, PPIC, PDCD6IP, CLU, COL9A2, RPL13, RNASE4, COL6A1, COMP, ANXA5, CD9, HSPA1A, CHAD, GFAP, EEF2, H2BC3, COL4A1, KRT10, TUBB, FBN2, SLC16A3, TGFBI, TUBB2A, BGN, KRT6A, SERPINH1, GSN, GFPT1, H2BC18, COL5A1, KRT5, SERPINE2, CAV1, HSP90B1, SRPX, SURF4, CANX, TPI1, PDIA5, PRDX6, SPARC, SMPD3, C1QB, TRPV4, AP2B1, RPS8, HSPA2, RPL18, YWHAQ, STK26, BSG, ACTN4, GAPDH, EZR, COL9A3, RRBP1, MGP, H2AC12, RPL13A, RPN1, RPS16, PCOLCE, PHOSPHO1, COL14A1, KRT24, UBC, PRDX2, MATN4, LAMB2, ARID1A, RPL7, ST13, COL11A2, KRT14, H1-4, RPL4, RPL3, SLC2A1, PLOD2, PAPSS2, COL6A3, EDIL3, TNC, SEPTIN7, THBS4, PCOLCE2, VTN, MIA, HSP90AA1, CLEC3A, ANXA11
Column: sj-xlsx-2-car-10.1177_19476035221121792.xlsx-All_expts_after_review_norm_rel-Name
Caption: sj-xlsx-2-car-10.1177_19476035221121792 – Supplemental material for Sexual Dimorphism in the Extracellular and Pericellular Matrix of Articular Cartilage  Click here for additional data file

Genes (19): MMP13, TIMP1, ADAMTS4, ADAMTS5, IL1B, COL9A1, IL6, GAPDH, MMP3, COL2A1, TIMP2, COL11A1, SOX9, MMP1, MMP9, COL10A1, ACAN, SDHA, COL6A1
Column: sj-docx-1-car-10.1177_19476035221121792.docx-0-Gene_symbol
Caption: sj-docx-1-car-10.1177_19476035221121792 – Supplemental material for Sexual Dimorphism in the Extracellular and Pericellular Matrix of Articular Cartilage  Click here for additional data file

Paper: PMC9459468
